Paper: PMC12487861 (part 3 of 3)
Source: Rummagene, which extracts columns of genes from supplementary tables. Genes are given as human symbols even where the study used another organism, and not in the table's order.

Column: jciinsight-10-193038-s225.xlsx-Fig_2i-gene
Genes (2234): CA2, HSPE1, SELENOP, LDHA, RELB, USPL1, LSM4, ATG7, NOCT, LPP, HNRNPU, CSRP2, ST13, MRPL18, HCST, PRKAR2B, NFE2L2, PAPOLA, FOXN3, MRPL11, TPRA1, HOMER1, CST7, SLC18A2, MT-CO3, CENPF, AKAP17A, GGNBP2, MGMT, SSR4, UBE2W, APRT, NDRG2, SLCO4A1, TMEM8B, H3-3A, AP3D1, SDC2, CCDC170, SLCO2B1, RUNX1, TRIM28, RAB5IF, TP53I13, GPR137B, KRT18, PHACTR1, CD14, N4BP2L1, EOLA1, QPCT, ZC3HAV1, CCND2, FHIT, ZHX2, CRELD2, FUS, PRKCH, PNPLA2, TPM1, C1QC, OSM, VASH1, TSPYL2, DAD1, KDM4C, VCAN, PSMD8, BIRC7, MLF2, SYNCRIP, CAT, DIP2C, PLD3, NINJ1, CCDC107, IGFLR1, RPS8, TMEM14B, ZC3H12A, YTHDF3, PARP14, RGS19, CFLAR, SESN1, PLA2G7, ASTL, QTMAN, HOOK3, MIMS1, HSP90B1, CEMIP2, TMEM123, TYMS, NDUFB7, DAB2, USP38, PGK1, ARHGAP18, CLDN1, STX11, IER3, MRPL57, MACO1, LAMB3, RALY, NHSL3, BBX, RBM38, SYF2, BAG3, COQ10B, AQP9, CCT4, ELL2, ATP2C1, SLC18B1, DDT, NUDT16, IQSEC1, CBFA2T2, ELOC, GPCPD1, MAN1A1, ODC1, MS4A4A, HNRNPC, CDT1, IGF1, FER, XPO1, PTGER3, ANXA5, APOC1, RPS15A, ATM, SLC40A1, CLEC3B, TPR, LAPTM4A, ZNF165, RPL14, FBXL14, TRIR, COX7C, LAD1, NECTIN2, TP53BP2, RPS4X, HNRNPA0, RPL10A, NAGK, SLC3A2, MCL1, BRD2, PTTG1, ADORA2A, GPS2, NRM, TBK1, BACH2, CD74, ACAT2, MZF1, RPL9, RPLP1, ANXA1, DCAF7, MAP4K4, PARK7, KPNA2, RNASE1, SUPT6H, SHMT2, MSR1, MT-ATP8, MAMDC2, SAMD1, CALM3, TAGLN2, RPL22L1, FTH1, OSTC, GPR108, MYO15B, TCEA3, SUPT4H1, COX4I1, CCDC9, CYCS, SNX3, LILRA6, MGST3, ITGA9, RUBCNL, TMEM97, GLIPR1, MT-ND3, RPS2, PTMA, PEAK1, IL10, RNPEP, RPS5, MYO1E, ESCO2, CD207, ATP6V0C, IL1RAP, NRDC, NT5C, RANBP2, JPT1, HIVEP1, KLF10, AAK1, NRN1, KIAA1549L, ZBTB16, RTRAF, FYN, HMGA1, MMP12, PSD3, MAMLD1, NABP1, NAPG, EMILIN2, ASGR2, LAMP3, SCLT1, PPP3CA, CCNI, DIP2B, SKIC8, DSP, CPSF6, BID, SDS, MT-ND5, PAN3, PLXND1, IBTK, DNMT1, NAF1, ATP5F1A, VAMP8, CHCHD2, SRGAP2B, CSTA, CISD2, MT-CYB, MOB3A, MBOAT7, EIF4G2, SERPINF1, QKI, RPL8, UPF3B, MB21D2, PPM1G, CDC42, SULT1A1, IRF7, PLEK2, SRGN, SUMO2, SAR1A, MTIF3, MANF, ZSWIM6, ZNF24, TMEM219, NUPR1, LTBP2, BTG3, SORBS3, SRRM2, MTHFD1L, ANAPC16, PSMA5, CYRIA, SUSD3, PSAP, AMPD2, ID3, RAB24, BACH1, ARHGAP22, UST, MRPL28, B2M, DNM1, PRMT9, QSOX1, ZBTB21, RPL11, DYNLL1, PITHD1, SLC25A37, DPP9, TFDP1, POLR1H, ALDOA, NGLY1, SNAP29, EPCAM, AKIRIN1, DUSP23, SRSF3, MALT1, ADAP2, LYZ, NBPF1, RPS27A, COMMD3, XYLT1, IL13RA1, KRT2, NISCH, YY1, ICAM3, PLTP, NCOA1, TYROBP, SERTAD1, CLEC4A, ATP5F1B, RBM42, SERP1, FAM20A, LAT2, ANPEP, GDI2, IL23A, RPS7, AKT3, AREG, TPCN1, SLC7A5, GPRC5A, MRPS24, WWP1, FMNL1, CCNB2, SRGAP2, EXOC6B, FOXP1, SDCBP, MPPED2, GK, UQCRB, RSRP1, PCBD1, RYK, LYVE1, HNRNPA1, NFIA, RALBP1, LSR, CNOT10, CAPN2, DDX21, RBKS, CNRIP1, RBFOX2, PAK1, PTGER4, YME1L1, DPYD, CMSS1, SLC9A9, PDE7A, NXN, SLC25A38, RBM17, CARD19, CAPG, THRAP3, THBS1, NUDT1, XPNPEP1, FRMD4B, SH3KBP1, RGS16, ATAD2B, PFDN2, PITPNC1, SF3B4, GABARAPL1, CXCL8, NIBAN1, GABARAPL2, RPL19, RPL3, RNPC3, H2AZ2, RCBTB2, ADK, ERCC1, PRDX3, PAM, SERPINA1, PRDX1, FAU, SOD1, SPRED1, UBC, CDKN1C, RPL15, ARRDC1, SLC8A1, AFF3, ENOSF1, TSN, RNF24, ARF6, ST8SIA4, ST14, FABP4, S100A10, HINT1, CLEC10A, ALOX5, SLAMF8, FHL3, RCN3, TYMP, ETHE1, GCA, HECTD2, ZNF609, SLC5A3, SPIB, IL18BP, CCT2, ILF2, GOLGA4, CCL3, CYSLTR1, FMNL2, NDUFA13, CD48, FXYD6, SLC9B2, ANKRD28, SIRPB2, BIRC3, HMGN3, LPAR6, MAF1, IL1A, KIF13A, GNA15, UBALD2, RASGEF1B, HLA-DPA1, LPCAT2, MT-ND2, PPM1M, DNAJB6, TNFAIP8, NAPA, IMPDH2, CENPW, TXNIP, ATP2B4, ADI1, RTL8C, RPL41, PKIB, NDUFS7, BRD4, FLT1, SH3BGRL3, ARIH2, SCN1B, EMD, RPL32, DNAJC1, NRP2, USP14, NRARP, BTAF1, FCN1, CLEC2D, RHOF, MAP4K3, MARCKSL1, MS4A6A, RRBP1, PI4KB, PER3, ZNF331, BCL2A1, TPT1, GNAQ, CLIC1, DOCK4, ITGAM, SLC39A8, GNG10, DCTN3, CD70, SLC25A19, ADA, SNAP23, EFHD2, EDA, EGFL7, AKAP12, TMEM179B, PRC1, CLECL1, OTULIN, CALCRL, CD68, SAP25, B4GALT5, CD300A, CSGALNACT1, TES, GAPDH, SNRPG, ISG15, EYA2, UFC1, C1QBP, RNF139, SNX29, ACOT7, TNIP1, FUCA1, GPBP1, RRAD, FAM13A, PLEKHB2, UACA, QPRT, LIMD1, CDC42EP3, CHAD, PSME1, ZEB1, HLA-DMB, ARGLU1, NOL4L, PLEKHG5, PGLS, NDUFA7, REL, SLC1A5, PIM3, CRIP1, ETV6, ADAM19, SBNO2, NDUFB2, GNAI2, SYNJ2, GSTP1, LILRB5, PA2G4, SELENOM, ANAPC11, INTS6, NFKBIZ, FABP5, KCNN4, EDEM1, TM6SF1, LPL, ARHGAP4, MIIP, EDF1, PNRC1, CLEC5A, CD1A, SLC25A29, TET2, GLS, PDLIM2, CFP, SAT1, LUC7L2, FGD2, USP3, FXYD5, HSPB1, ETFB, ANXA11, UNC5B, EIF5, FKBP1A, ZFAND5, PXDC1, MTM1, BCL2L11, STARD13, HNMT, OCIAD2, TAX1BP1, DRAP1, ATP6V1B2, RPL36A, WWOX, TSPAN33, RPS29, TRA2B, ACTG1, CUTA, RPS13, SCAND1, MGAT5, ZNF800, CIMAP1B, JUN, IQGAP2, CHD1, POC1B, TRIP10, TNS3, KANTR, TAMALIN, NSD2, TIPE3, MZT2B, SERPINB1, IER3IP1, TRAF1, COPS3, DGKI, SH2D4A, SNW1, FCER1A, RIN2, ABCA1, MYL12A, MBD4, GYPC, MEF2C, ACTB, IDI1, S100A6, ALPK3, ZBTB20, DBI, C1orf115, LST1, ZNF703, EIF2B1, NME4, STXBP2, PIM2, SESN2, RILPL2, TBC1D5, LENG8, CCRL2, RAB7B, RPL28, CASP4, DUSP3, DENND1B, ANKS1A, HDAC1, CASP1, PHB1, EIF3G, GPR34, HMOX2, SYNE1, DNAAF9, TENT4B, DDIT4, BBS9, HCAR2, SH3BP5, UBE2K, CTSC, FOLR2, PLEKHA5, SIPA1L1, TIPRL, RAB10, CBL, RPH3AL, GOSR1, DNAJB11, ENO1, PARP8, KANK2, SRGAP3, FBXO34, TUBA1A, COXFA4L3, LSP1, LGALS1, MT2A, PRDX4, LRMDA, FNIP2, EIF3L, MIDN, APOBEC3A, RPS6KA2, UBAC2, BZW2, RABAC1, SH2B2, HBP1, AKAP13, HSPD1, G0S2, CUEDC2, MT-ND1, ZC3H12C, METTL9, WHR1, TRIM22, TCP1, KCNJ15, CLEC2B, CTNNBL1, HERPUD1, PDE4B, SH3YL1, SHMT1, HSPA4, OSER1, OGT, GZF1, FTL, VIM, CDC42EP2, KDM6A, CMTM8, TSEN15, TRPC6, RPL39, ATF5, ARF5, INSIG1, BCL7B, KMO, AIF1, SLC7A8, SAMSN1, ISCU, SWAP70, CSK, SMIM7, TMEM38B, MS4A4E, PHF19, RGS14, RAB12, ADAM8, SLC1A3, ARIH1, TMEM91, LAPTM5, HRH1, CD86, ARHGAP6, KLHDC3, RRM1, SEMA3C, CD300C, VAT1, DYNLT3, B3GNT5, RELCH, ZYX, BCL2, P2RX7, ESYT2, TNFSF9, FIS1, OS9, CCDC138, RAN, ARF4, ACTR3, MT-ND4, CCL3L1, IER5, OSBPL8, TAF1D, EIF2AK3, FSCN1, MAF, WLS, KLF7, PCCA, ENY2, CCDC149, RALA, ELOVL5, CD99, SPAG9, RPP21, PCF11, PSMD13, APOD, VENTX, ID2, PALD1, GPNMB, AZIN1, INHBA, FGF13, STAG1, ANXA2, BACC1, RGS2, HSP90AA1, AVPI1, ARHGDIB, JMJD6, PLEK, TXNRD1, IL4I1, CNDP2, ITM2C, STRBP, TOB1, SNX8, DUSP10, ABI3, ITPR2, TBXAS1, TTC14, AKIRIN2, RBM27, RBM8A, HFM1, PSMB9, BAZ1B, RPS10, ATP5MC2, KLHL15, ATF7IP2, LIMS1, LGALS2, MRPL16, FOSL2, CMTM6, ZNF385A, IRAK2, ASAH1, PSMA3, TRPM4, ICAM1, MPV17, DYNC1H1, TUBB4B, WASF2, PSMA2, TCERG1, VWA1, UBE2S, DUT, PYCR1, PPP1R2, SCML1, HMGB2, RBPJ, CFL1, PSMB6, ARMCX6, TCEAL9, FAM53C, ITGAX, COPRS, RPSA, OTUD1, RPL4, FAM162A, CMKLR1, VAMP2, MAPRE1, SERTAD2, SLC25A11, PSMD6, JARID2, WARS1, GM2A, SRXN1, CD163, TNFAIP3, SERPINB6, S100B, SKP1, HACD4, TSPO, UBE2J2, KCNK6, ARHGAP9, SLC20A1, EZH2, NAP1L1, RPS27L, LRP1, CHIT1, BTG2, YBX1, MAGOH, ARHGAP31, CYP27A1, RANBP1, PRKDC, GALNT18, HSPA1B, RAB9A, CD81, SMARCD2, SNRPF, TMUB1, CLEC9A, SPATA20, MTCH1, EXOC3, ZNF267, INTS9, RPL35A, RIPOR2, UGCG, LEPROTL1, CTNND1, LGALS7B, U2AF2, DDOST, KIFC1, EIF4A3, FMN1, IL1B, CTNNBIP1, CREB3, ITGB2, PRMT7, TNFRSF25, CHAF1A, LRRFIP2, UBE2G2, HIVEP2, COX6A1, ABL2, TUBA1B, STX6, NUFIP2, RPS6KA1, ARL15, MAD2L2, HLA-DRA, RYBP, ATP6V1A, NR4A1, HIPK1, POLE4, RPL34, FKBP4, TFPI, RPS15, BAZ1A, ZFX, RELL1, KYNU, ZFYVE16, F13A1, LSAMP, TRAFD1, MGLL, CDK14, OLR1, RNF114, KIF2A, MAZ, SRGAP2C, CHMP1A, KCNQ1, MAP2K4, MAFF, RPS19, MACROH2A1, SEMA7A, TBC1D16, SGMS1, BAK1, C3AR1, TNFSF14, TNFRSF6B, LUC7L3, ARL4A, THRA, PDXK, JUNB, TTYH2, TMEM109, SELPLG, PRMT1, PHLDA1, CCR7, S100A4, YWHAQ, TMEM176B, RBMS1, CYFIP2, ATRN, RNASEK, GLIPR2, TSPAN15, CD80, ATP5MG, METTL23, CHMP4A, CD1C, ARHGAP24, RSRC2, UCHL3, SEPTIN6, UBE2R2, BHLHE41, UBA52, PARL, SPG21, PDE4DIP, SPINT1, AP1S3, DUSP1, CSTB, SNX24, DNAJB4, ANXA6, SIGLEC10, WNK1, PPIH, UBE2A, ACSL4, SELENOT, PPP2R5E, CCL22, CKS2, DDX18, SNAI1, SLC39A3, NFKBIE, TUBB2A, ATP1A1, CDYL, NAIP, DDIT3, MTSS1, FRMD4A, TLE3, DUSP8, MGAT1, MCM7, IL1R2, PFN1, CRTC1, ADCY3, GABARAP, CELF2, MPEG1, WTAP, MASTL, MDH2, DNTTIP2, SERINC5, WDR74, TRIM8, ATP6V0D1, MERTK, THRB, SNAPC4, NAV2, IFITM1, CSF2RA, SNRPD2, RPL5, EFNB3, RHOG, RPS3A, DCLRE1B, SERBP1, RAB31, ARL8B, TIMP3, MLEC, TALDO1, RPS23, MICOS10, ENTPD7, C17orf67, CSNK2B, TNFSF12, COPE, RASSF3, CTSD, RPS28, ATP5F1C, IL20, AFDN, FGR, LAIR1, GPR84, RPL23, TBC1D8, ATP5F1E, SUMO1, RCSD1, TRPT1, RASAL3, ETF1, H2AX, CXCL2, CWC15, RPS11, TREM2, AOAH, DYNLT1, CD63, LEPROT, NFKB1, TOMM34, NRP1, FCGR2A, CXCR4, FAM3B, PDXP, PRPF38B, SMCO4, MBNL1, PTPN22, HLA-DQA1, PPP1R13B, GNL3, LY86, FGL2, YIF1A, CD55, IL18, APOC2, YWHAH, RAPH1, RARA, P2RY14, RPS21, HPS5, CYBA, PNP, ANKRD9, STIP1, PYGL, SELENOK, LGMN, SRSF7, RIPK2, TFAP2C, SLC12A9, NFAT5, CALHM6, KRT5, GPR157, ABCA9, IFRD1, CCR6, KLF3, SUB1, TUFM, SPN, HAGH, ANKRD12, IL7R, SRP54, CXCL12, KAZN, APOE, RPL37, RPL30, ERGIC3, ADIPOR1, BNIP3, PTGES3, TNS1, SOX4, SEC61B, MRPL41, USP36, DACT3, JOSD2, IL10RA, DDX17, LGALS9, GJB2, TRMT1, CD109, CARD16, CALM1, RPS6, IL1RN, TGIF1, ZNF511, UBN1, CAPN1, PDIA3, RPS27, MYO5A, H2AC7, ZCRB1, HLA-DRB1, CYBB, NPLOC4, NFIL3, BLVRB, CLCF1, KCNMA1, GPR65, KDSR, SIAH2, SPTY2D1, TACSTD2, C18orf32, LSM7, MKNK1, CD47, PLSCR1, STX4, S100A9, MGST2, TNFRSF1B, ITPKB, CEBPD, FCGRT, P4HA1, ARPIN, BICRAL, PRCP, SOD2, TST, COLGALT1, CACYBP, PALM2AKAP2, MED12L, PMEPA1, ZNF721, RAB11B, EVI2A, MAP3K3, MED13, ALOX15, KIF1B, RNF126, RBM4, UBE2B, AKR7A2, PGAM1, TNFSF13B, H4C3, ALDH2, PIN1, IAH1, CPEB4, PDLIM7, VDAC2, RARRES1, KLF4, PSMG4, CBR3, VASP, MAP1LC3B, MED19, OPN3, TSEN54, CAPZA1, VDR, RAB32, PPP2R1A, UBE2C, RND1, SLC25A6, ZZEF1, CD52, PTBP3, ITGB8, EPB41L1, RHOC, SELENOH, OLFM2, CSNK1G2, MPC2, UBXN2A, SULF2, EHD1, LSM2, WDFY3, OTOA, TJP1, METRNL, DSTN, RASAL1, OAZ1, PALLD, LPCAT4, FCGBP, UPF2, RAB3A, STON2, EEF1A1, PCIF1, TMEM176A, IL36R, CLTB, GFUS, CXCL16, TRERF1, EIF1AX, KRT9, STAT4, RPL18A, D2HGDH, ACTRT3, LPXN, RNF150, CSF1R, SPEN, LSM8, MAPKAPK2, TPI1, RNF130, DNAJA4, LDLRAD3, SVIP, SNRPC, ABTB2, NDEL1, DISP1, AUTS2, SMARCB1, TTC17, RHOBTB1, C2CD5, NUBPL, PNPLA8, SNRNP70, TRPM2, DNAJB1, ATP1B3, PHYH, BEX3, C5AR1, BCAP31, CPM, CTDSP2, H2AZ1, KRTDAP, KRT14, TMEM59, HLA-A, PTK2, LY9, HLA-DQB1, HSPA6, PTGS2, EXOSC6, CCT3, GPC6, GIMAP7, MAPK6, MID1IP1, ABCC5, AGPAT1, FOS, STEAP1B, ATP6V0B, CDK2AP1, PMPCB, GTF2B, NDUFV2, NDUFB11, FLNA, ACAP1, EEF1G, TMSB4X, TAGAP, AHNAK, ACP5, MMP9, ANKRD37, TMEM106A, EPN1, CLIC4, USP37, EREG, SOCS3, LRIF1, RPL26, ZNF296, ZFHX3, MVB12B, DNAJB9, TRIM13, UPP1, RPL10, MKNK2, HLA-DQB2, TENT5A, NDUFA6, RPLP0, ARHGDIA, PTPRE, OXSR1, RAPGEF1, YWHAZ, ARRB2, HMGB1, WDR83OS, EPS15, FPGS, RAMP1, NFKB2, TMSB10, MT-CO1, GAS6, NDRG1, FOSB, CHORDC1, DTNA, RPL29, SMAD7, BATF3, TMEM14C, SPINT2, ACTN1, TPRG1, SLC2A6, LITAF, CTSL, TOR3A, RSL24D1, HAUS4, COX5A, ARRDC3, FES, AFF1, RASSF5, CD59, PTPN1, NGRN, PRELID1, ARL4C, EGR4, RTCB, CLIC2, CYTH4, TANK, CHD3, PAPSS2, TBC1D22A, KPNB1, ATP5MC3, SPARC, A2M, IRF4, FHL2, GLA, PRR13, STK10, GAS7, KBTBD8, CD72, ASL, RGS1, CXCL3, HCLS1, RGS10, SLC25A5, IGFBP4, PAXX, SLC25A25, AATF, ABCC4, ZFAND2B, COMMD5, HCAR3, UBQLN1, IDH2, HES4, DAZAP2, CENPS, CCL2, SLC25A24, ALYREF, NARF, SRC, SPRED2, ERN1, DCTN4, AGO2, CDR2, CD44, H1-0, ENSA, MYO7A, EGR1, ZMYND11, TMEM70, TMEM9B, NKIRAS2, RPL7A, ERP29, ATG3, TNRC18, CSRNP1, AP2S1, MAFG, CAND1, MZT1, UBE2E1, TCIRG1, ADRM1, AP1B1, ZNHIT1, BNIP2, FAM107B, DNAJA1, SECISBP2, TBC1D4, ODF2, TRAF4, ARHGEF10L, FAR2, PECAM1, HSPA5, GTPBP1, SF3A3, VSIG4, PPIF, TXN, COL8A2, PTOV1, FAS, RNF213, CCSER1, ZNF184, GRAMD1A, DMXL2, YIPF6, FASTK, PLXNC1, HPGD, ALKBH7, MT-ND6, APOO, JUND, NFKBIA, FNBP1L, PDK4, CKLF, PNISR, ACSL5, JMY, RHEB, GPSM3, KRTCAP2, PRKCD, RAB5A, RPL27, CDK2AP2, RILP, LYSMD4, CTDSPL, URI1, TSEN34, NKTR, FLII, STMN1, BCL6, RPS9, PRDM1, RABGEF1, ARL5B, IL2RG, NOAZFP, CD36, IFRD2, NSMCE3, HSP90AB1, PRPF40A, PARM1, TMEM106B, TMEM94, SF3B5, RAP1GDS1, RNF4, EIF4EBP2, RDX, GEM, ATP5MC1, TTC28, BCL3, KLF6, TICAM1, HMGB3, TUT4, TNFAIP2, SDHAF2, ERICH1, PTMS, MBP, AURKA, HK2, N4BP2L2, SARAF, EIF3K, POGLUT1, SQSTM1, ISG20L2, HLA-C, CNPY2, PFKL, FBXW7, HMGN1, MAFB, LY6E, SLC2A3, CXADR, RTF2, KRT1, PDGFA, CCND3, ITFG1, CDKN1A, MYL6, FPR1, CD1B, USP12, AGAP1, SNX1, MYO1G, FOXO3, YARS1, CHST7, PPM1D, STK38L, DYNC1LI2, SCCPDH, RAP1B, PTPN6, ATXN1, TCHH, SPINK2, CSF1, ZBTB10, MEF2A, SLC2A1, ENO2, SCN9A, MXD1, EIF3B, P2RY10, MYADM, DENND4B, CPVL, SRPRA, SFTPD, S100A8, PANK2, ETV3, ARID4B, SF3B6, CGAS, RBM14, TBC1D7, CTSH, IFI30, RASSF7, GTF2IRD1, CSNK1A1, DUSP6, HCK, FHIP1A, TRPS1, APP, GNA13, PKM, LRG1, ANP32B, STAB1, EIF6, RNPEPL1, ZSWIM7, TRIM36, PHKG2, SHC3, SGTB, ATP8B4, SRSF2, MT-CO2, LIMD2, TGFBI, PLXDC2, SON, HSPA2, NAA10, S100A11, ADGRE2, NAA50, SLIRP, DCXR, PIK3R1, BTF3, PSPC1, CLK1, RPS18, TAPT1, MSI2, GRAMD4, LMNB1, REEP5, TFPT, RPL35, SIK3, MT-ATP6, TIMP2, TNFSF10, BANP, NFKBID, MTA3, SGK1, INPP5F, TCF25, FGFR1, CDC42SE1, TIMP1, EZR, MAPK8IP3, NME2, MRC1, LAMTOR1, MRPL55, IGF2R, ARFGEF1, GSTO1, HDAC9, GADD45B, CREM, SLC6A12, CFD, RBBP8, RACK1, TSC22D2, CD1E, PLIN2, PEA15, LMNA, ARMCX1, BCL11A, PRKN, APPL1, ITSN1, PLEKHM2, JAZF1, TTC19, BPNT2, SESN3, LMO2, ZNF277, NDUFV3, RPL27A, CD209, REV3L, FLI1, RNF11, SRSF9, CPNE1, MMP19, HLA-DMA, RSL1D1, CCL4, PSMB8, IER2, BCAS2, IDO1, SNRPA1, TIPARP, AKR1A1, PTGS1, PHYHIP, MKI67, SAMHD1, SYK, SDF2L1, HLA-DQA2, C1QA, LIPA, DNAI2, HNRNPF, ATP6V1H, C1QB, EIF3F, EIF4E, TUBB, RGL1, HPGDS, MPST, PLPP1, GSAP, PCLAF, GNA12, DENND4A, STK17B, ST3GAL6, RPL12, GNGT2, TMBIM6, SNN, UQCRH, NPL, CDH1, FAM241A, RPL24, SDF2, CNN2, NCF4, HOMER2, RPS26, RPS14, TRIM25, ADA2, RGS13, C4orf33, SAT2, PRRG4, NKRF, CD274, HES1, EIF4A1, LCP1, TRAPPC4, SLC25A33, KDM6B, CLNS1A, TMEM37, GFRA2, NPM1, VPS8, CSNK1D, SNRPB, UBAC1, RGCC, CYTIP, CD163L1, DHX9, CORO1A, FBRSL1, SPCS2, CYP2S1, HTRA1, LTC4S, EMC6, MAP2K1, BTF3L4, NHP2, ITGB7, CDV3, COMMD1, DR1, SHARPIN, RPLP2, SYAP1, BMP6, FGFR1OP2, PPA1, BCAS3, ARID5B, SCARF1, UBB, CDH20, ADGRG6, IFITM2, KLHL6, EMC3, CD83, HLA-B, PHLDA2, UAP1, BTG1, MAP1LC3A, CYB561A3, HSPA1A, PTRHD1, EEF1D, SAP18, PABPC1, HSPA8, DHX15, LAMTOR3, CD9, EEF2, COL6A1, DDX3Y, HBEGF, RPS12, MTMR1, LRRC59, C12orf57, CD69, SPCS1, IL32, RPL6, RPL36, SEC13, SNX20, MSRA, MAP2K3, SMG1, ARPC3, CHMP1B, TUBA1C, COMMD6, IDH3G, C1orf52, FARP1, NME1, ETS2, TAB2, ATP13A3, PRKCB, ATF3, RPL18, SKIL, CBX5, ELMO1, TLE5, PSMB1, DNASE2, CDK1, PSMA6, RERE, IFITM3, RAB21, COL6A2, MZT2A, PMAIP1, CARD9, PPARG, PHTF1, SMPDL3A, PSMB3, WHAMM, TRIM69, DBNDD2, CKS1B, SPIDR, LDLRAD4, LTB, GNAS, WDFY2, ITM2B, RBCK1, CCDC57, NXT1, ATF6, CALR, TIMM13, PIAS1, POLR2H, TRAF3, ADNP2, ZFP36, PLD4, CAMK1, NCKAP1L, LGALS3, FKBP5, PFKFB3, KDM5B, COPB2, FYTTD1, DHRS9, PPFIBP1, DEDD2, NDUFA11, BTBD9, PPFIA1, H1-3, CCR5, PPP2CA, IGSF21, SLC7A11, DNAJC3, LAMP1, TNF, AMD1, LIMS2, MAP3K8, PPIG, PLCL2, FAM177A1, SIVA1, PDE4A, TAP2, EIF1, SLC16A10, PAF1, SNU13, PHETA1, DEF8, MARCKS, RPL13, PHB2, ERF, UBE2E3, PTX3, NUDT5, ZFAND2A, NCF1, SBSN, ZNFX1, PID1, FCHO2, UBA6, PDE4D, BRAF, RUNX3, BHLHE40, GADD45A, ARLN, TNIP2, PLXDC1, HPRT1, SLC29A1, MCM5, CHPT1, CHD2, GPX4, SIRT1, DENND1A, DAPP1, NPC2, RNF5, FBP1, AP2A2, UBE2D3, POMP, CDC37, CST3, PPP1R15A, MOB3B, RND3, EIF2A, DNLZ, KPNA4, N4BP1, CELF1, RPS4Y1, PTPN12, HIF1A, GLUL, HMOX1, SLC38A1, CTSB, SLAMF7, SEMA6B, OGFR, HLA-DPB1, TOMM7, ETFA, NCOA7, RAB5B, HLA-DRB5, PLXNA2, MCOLN2, PDGFC, DUSP4, PELI1, MELTF, SUCNR1, NASP, XBP1, POLR1F, FAM174C, RAB7A, THYN1, PLAUR, NR4A2, DUSP2, IGFBP7, DHRS3, MIF, PERP, H3-3B, TERF2IP, TRABD, GPAT3, PMP22, C9orf72, SBDS, TSPAN13, SPI1, RBM3, CHST2, VPS37B, RPS24, GUK1, COTL1, DXO, RFTN1, FKBP11, GNAI1, ALAS1, RECQL, NR4A3, EEF1B2, FFAR4, CLDND1, PPIA, ME1, DUS1L, PCBP1, NUDC, PPIB, BASP1, ALCAM, GNG5, YPEL5, SERF2, ASMTL, RPL36AL, UCK2, PPP1R15B, LAGE3, TBC1D1, NAALADL2, NRROS, ABCA6, MTHFD2, RXRA, GNG7, EBP, LPAR3, CD58, GPR183, ILRUN, F11R, YBX3, SLC25A3, AHSA1, COA3, FNDC4, HSPH1, RPL21, PSMC5, LHPP, MYL12B, VEGFA, FHL1, ANKRD33B, TUBA4A, RPL17, HLA-DOB, JOSD1, RPS3, NPAS3, COLEC12, TPM4, SERPINH1, GAS2L3, CTSZ, OPA1, BRK1, EGLN3, GLRX, MBD2, BAIAP2, ACTR10, SYNGR2, CFAP73, SERPINB9, PACSIN2, CCL4L2, HSPA1L, PPP4R3A, SLC9A7, RAB8B, CD40, STX12, MYOM2, PAPSS1, NAMPT, WAPL, TASL, DAP3, GSN, CYSTM1, CENPN, RPS16, DENND4C, ARPC1A, CCT8, CYBC1, IL1R1, CCSAP, RB1, GBE1, RFX3, RTF1, MAP3K2, GALC, RENBP, NDUFA3, RHOBTB3, EPHX1, ISG20, SIGLEC1, THEM4, ZEB2, RNF145, AKAP10, POLR2J, MS4A7, PKNOX1, ARHGAP5, SRGAP1, DUSP5, DDX39A, RAB22A, TBC1D14, GRN, LSM5, RNF10, EMB
